Paper: PMC8891971
Source: Rummagene, which extracts columns of genes from supplementary tables. Genes are given as human symbols even where the study used another organism, and not in the table's order.

Column: mmc3.xlsx-Sheet1-Jonson_et_al_2007-344_genes
Caption: Supplemental Table S3
Genes (276): TUBB3 CNOT9 HOXC6 SF3B4 LYRM4 ISCA2 NOP10 UBE2I S100A11 CXCL16 MPV17 FAM86B1 VPS37A MT1F CNOT7 DYM ALG3 ARMH3 POLDIP2 UBE2E3 RHOA TAF9 ZMYM6 MLF2 TBC1D8 C6orf136 PCDHGC3 RHOC COPS8 PKM G6PC3 AMPH JAZF1 LRRC28 LAMTOR5 PCBD1 PXN ARF1 PMP22 ZFYVE21 PABPC1 AK2 TBC1D10B CST3 POP5 RAB5IF MANEAL TBC1D22B TPGS2 SIGMAR1 RPL4 MYCBP CCNK METTL9 DBI NRM ZDHHC6 RBM14 TLE2 MANBAL CSRP1 RARA PSMA1 AKIP1 CMTM3 TMEM39B DIMT1 PPDPF RAVER1 SEC31A APP PCGF5 KCNJ8 AGPAT1 NDUFB4 C1orf21 AAAS ZMAT5 NUTF2 UCP2 LURAP1L FHL1 C14orf119 ZYX TSPAN6 SNX12 SLC25A51 RNF130 HIGD2A UNK CGA TRAPPC1 SCAMP4 SLC38A6 THEM4 MEMO1 PSMG2 ZNF384 PFN1 MMP25 ATP6V0D1 PAF1 MRPL34 RHBDD2 SEPHS1 NRN1 CDC42EP1 ADPGK COX7C DAZAP2 ZDHHC12 TPD52L2 UBE2V1 SEC61A2 PRAF2 ICMT LEPROTL1 UNC119 COX8A SLC41A1 EIF4E NFYC GTF2A2 ZNF385A F8A1 PEF1 LGALS3 NREP SNU13 SLC35A4 IFITM3 UBE2L3 KIAA1191 IFNGR2 COPZ1 LITAF PTP4A1 SNAPIN AIDA USP15 HMGA1 SSBP3 MED21 CHCHD10 TMEM222 OSTC SYNGR2 KCTD13 BABAM2 GRINA NUB1 R3HDM1 UBE2D3 ARFIP2 NRSN2 SHISA5 MOB3A GLMP ATP6V0E2 KRT10 TMEM255A EMP3 LAMP2 POLR3F FOXM1 PSMB5 PRXL2C UBE2E2 PIGH GSTT2 TMEM97 TMEM60 FAM89B CXCR4 CYB5R3 ATP5IF1 CIB2 ADIPOR1 RTL8C CALM3 RNF26 SUPT4H1 RHOG GORASP2 GNPDA1 TSG101 NKIRAS2 UBAP1 AURKA RNF167 RNF4 SH3BGRL3 INA KDELR3 ABITRAM PPP1R11 TIMM17B RELA LY6E TMEM230 RAB1B UBE2D2 PDZD11 PCBP1 ASF1B GEMIN7 HSPE1 DYNLRB1 ZNF236 ARHGDIA PA2G4 PSME3 ATN1 SCAMP2 CFL1 PLEK2 MLX PKIA SEC61B UQCR10 TAGLN2 DCXR IGF2BP1 CCNI SP2 ORMDL2 PCGF2 YWHAZ PNRC1 ELOVL1 ZNF655 WBP2 YIF1A KLHDC3 LAMTOR3 ARRB2 SLC66A1 NIPSNAP1 PEX10 CAMTA1 OTUB1 ORMDL1 RAB5C MSRB1 UCHL1 MFF MPDU1 H2BC12 PPP1R18 RPL15 RNPS1 PIGF DAD1 TXNDC12 TCTA BANF1 DCTPP1 MAPK1IP1L ABHD14A PAICS VMA12 STRADB CDKN3 VKORC1 PSMF1 FKBP1A PPP6C MAP2K4 PIGS PBX3 IDS PLP2 SLC35D2 RBPMS SNX3 NME4

Column: mmc3.xlsx-Sheet1-Hafner_et_al_2010-56_genes
Caption: Supplemental Table S3
Genes (54): SRCAP SERBP1 HNRNPUL1 SP1 PEG10 NARS1 AK2 RPL15 B2M EIF1 CBX5 STC2 CCT2 HSP90AA1 CCND2 TXNDC5 TUBA1B MTPN PAICS ERH DHX15 TPT1 IGF2BP1 ARF1 EEF2 IRS4 PPP1CC H3-3B PCBP2 PTP4A1 HNRNPU TMED2 DNAI4 GNG5 ZNF711 TOMM20 SMC1A ADNP CCNG1 APP EIF4G2 YWHAE CERS2 SRRM2 NUCKS1 YARS1 TUBB CSDE1 SCML1 GCFC2 SLC38A2 TMBIM6 GLO1 NUFIP2

Column: mmc3.xlsx-Sheet1-A_Fakhraldeen_curated-815_genes
Caption: Supplemental Table S3
Genes (584): DHRS1 MAPKAPK3 CCDC92 IAH1 TENT5B PHLDA2 HDDC3 GSTM5 GPR19 RUSC1 SLC67A2 MED21 COX19 EEF1AKMT1 U2AF1L4 C12orf57 BAMBI RAB3D SPECC1L MYL4 LAPTM4B POC1A PLAAT3 GPR108 WIZ CCDC85B ADAT2 PTGES2 MGST3 NUDT7 ADCY5 MCEE CHCHD10 RRAGC LY96 TXNRD2 PDLIM2 TSC22D4 HDHD3 NDUFA2 CTNNBIP1 VPS53 SNRNP25 FMC1 CDK3 SNW1 SMAD6 WFDC12 PLXDC1 USE1 CPTP BMP7 STX8 SDF2 SLC61A1 SEMA4D ARTN LYRM1 DCAF11 DPM2 CAPN10 LATS2 PKN3 TRNP1 MRPL52 RPA3 OSGEP ENTPD4 TMEM141 MLH1 PHPT1 EPHB1 CRYL1 SLC25A46 NPC2 NUDT16L1 HSD17B11 ARHGAP23 OTULIN SMUG1 FKBP1B WDR89 FXYD6 SLC50A1 PIGC NECAB3 KCNN4 CLDN2 VPS28 FBXO2 PDE6D ZFP41 PPA2 CRB3 HINT2 FKBP7 VWF NXT1 YPEL2 S100A16 PAFAH1B3 RRAS ATP6V0B GNRH1 S100A4 NTN4 MZT2B MORN3 SCCPDH CDKN2A NCBP2 FBXW10 CD320 SERPINH1 C1RL SLC5A6 NUDT22 SLC35E4 BLOC1S1 MRPL24 ZNRD2 ELOVL7 ARVCF BLOC1S3 POP7 AGPAT5 MRPL23 PNLDC1 SLC37A1 PSTK TSEN2 GABARAPL2 SMPD1 SHB PARD6A WDSUB1 UBALD1 SF3B5 IFT20 DBP CHST5 EPHB4 APRT MKNK1 PSMB3 COMTD1 PGPEP1 STARD3NL ANKRD50 RBP7 DNAJC24 PIP5K1A CEP164 RPS27 VPS37D TOR2A IGSF9 SCML4 SAMD10 MAD2L1BP HEY1 IL17RE CHURC1 HOXA4 CRHR1 BOLA1 SMARCAD1 OCEL1 H4C1 GABRR2 SLC38A12 NDUFB3 CISD1 VPS8 MAP2K5 TOP3A PORCN ATP5MC1 NLK NUCB1 EIF1B NUDT6 OPN3 CHCHD7 IL15RA SLC45A3 PXMP2 TUSC2 GPR153 TNNC1 RBM38 PSMG4 TSFM KCNMB3 BLVRB COQ8B PSEN2 PARS2 SORBS1 ARRB1 TRMT112 TLR1 CISD3 ABCB9 TIMM10 ARHGAP8 CCDC74A SPHK2 PPP1R1B HOXA7 CHCHD6 GCHFR BUD13 CDK13 MRGPRE TMEM208 SIAH2 MGP SRD5A1 ADCK1 SMIM11 CHCHD5 AGTRAP COX6C OAF ALG14 RNF135 MAD2L2 FIBP SLX1B P2RY4 TMEM38A CRLF1 UAP1L1 PFDN5 SH2D5 ACBD4 MRPS21 MRPS34 JADE2 COMMD2 LAMTOR2 SPRR1A GLRX2 ACBD6 SULT2B1 COL18A1 TMEM176A FCF1 MTF1 NDUFA1 UBL7 CLDN4 DEXI OPRM1 SLC10A3 SNRPC PIGX GNG2 BAZ2B ABHD10 NUDT14 LAGE3 LTBP4 MYG1 NELFE EXTL1 DHRS13 CRISPLD2 NUDT1 VRK3 SHISA4 TMEM176B MVB12B HACL2 CLASRP SPTLC1 HSCB ATP23 IGFLR1 GRHPR NR4A3 TRMT10B GPX1 CHRD PEX11B MED29 IDUA PCK2 RILPL2 GSTK1 PRR14 TMEM125 RGMB EFS TXNDC11 TREX1 SNRPE MTX1 SH3BP5L ISG15 MSRB2 ATP6V0E1 LGALS3BP CCL5 GRAMD2B APLN THSD7A DNPEP UROD VAMP8 EXOSC5 WHR1 SPRR1B NDUFA7 MRPS16 ALKBH7 ANAPC13 IGFBP7 TIMM10B MRPL57 TMEM216 NRTN ELMOD3 PLAC9 NAA38 EGFL7 FABP4 SIVA1 CMC1 NDUFC2 PEX16 HM13 GSTT1 POLR2H CYB561D2 CD248 FBXO4 UNC50 GRK6 CRYBG2 COL8A2 CDIPT DOCK6 CIB1 SLC38A10 FKBP11 NRN1L DEPDC1B DPM1 CST6 NPR2 FBXO36 CBY3 IFI27L1 TMEM53 MON1A TMCO6 DAND5 MRPS14 TYRO3 FBN1 DDT KLK10 IFT22 SYNJ2 NTF3 H2AZ2 ALKBH4 DYNLT2B MBP CHST14 RAB11A MMP17 MED31 CLN8 EMILIN1 CHCHD2 SPRR2B KAZALD1 SLC35B2 CASTOR2 MRPS33 ZMYND15 WRAP73 GALNT1 NR1H3 SNUPN RNF157 NEIL1 TGM2 C1QTNF12 NOSIP ZDHHC24 LIPA SHMT2 TNFRSF4 EXOC3L2 TPRKB SNCG TSSC4 POMT2 AGFG2 CTSF LY6D EBP SCRIB NKAIN1 ANKRD37 SPOCK1 ANAPC7 H3C7 NAT8 WDR54 BRSK1 TLE1 MANBA NPPB ANGPT4 ARC TUFT1 ADORA2A ABCB5 PPCS FXYD2 ANKRD39 KRT16 GATD1 BIN1 UPP1 LRRC14 VWA1 POLR2I CYB561A3 PLPP3 METRN TRAPPC4 GPSM3 RPUSD3 SRRD CRIP1 MRPS12 STIMATE HIRA LRRC20 IGFBP4 CLN3 TKFC SNRPD2 MRPL14 RUMY1 HSPB6 TCAF2 FLAD1 RNASEK CHMP6 ZMYM3 ACTR3B SLC38A9 RFESD FES PRSS36 CITED4 B3GNT3 DNLZ NDUFB5 TMEM130 SLC11A2 SH2B3 NUDT16 UQCRQ NR1I3 CTDSP1 B9D1 HPS4 GGCT TSPAN15 TENM4 IFT27 PPIL3 CRABP2 SNAPC2 PHETA1 SLC52A1 RTN4R HIGD1A GARIN5A PCIF1 KRTAP2-4 CUTA MRPS18C HMMR YPEL3 SPINT1 PDGFB CEBPA SNRPD1 PRKCZ DDAH1 TMUB1 ADRB3 MRPS6 NES HOXB13 HINT3 PRDX2 PRKCH AVEN POLA2 PPCDC ZMAT2 ASS1 MRPL36 PAM16 TXNDC15 COG4 CARNS1 RECQL5 TMEM192 SDHB POLR2L TMEM107 GSTM1 PPDPF SFPQ GPN2 GSTO2 SYNGR4 SPR PTTG1 XAF1 LBP TIAM1 GGT5 HSPH1 RHPN1 SAXO2 PLAC1 TM2D3 SCAMP5 SERP2 ENDOG FLYWCH2 STRA6 NFIL3 NDFIP2 SPCS1 TMCC2 KRTDAP KTI12 CHRAC1 GRM3 NAGK TMCC1 SLC48A1 MPPED2 HAX1 ASL RTN2 JOSD2 TMED3 BRF2 SSU72 TMT1B SIL1 SUMO3 IRAK1 GRK3 SUSD2 UBR5 RPS27L GPX2 WNT9A P2RY2 POLR1H PXMP4 C1QTNF6 MAP3K10 RNASEH2C ALKBH2 IFT52 MORN2 SVBP PSMB4

Column: mmc3.xlsx-Sheet1-B_Jonson_curated-309_genes
Caption: Supplemental Table S3
Genes (226): PIGS RNPS1 PPP6C VPS37A IGF2BP1 FHL1 PBX3 HSPE1 UBE2I RNF130 SHISA5 PXN RHOC SEC31A CXCR4 ZYX DYNLRB1 BANF1 PRAF2 HMGA1 COX8A UBE2E2 RAVER1 TBC1D8 AMPH TUBB3 RHOA SLC41A1 AURKA THEM4 CSRP1 GTF2A2 LAMP2 UQCR10 SLC35A4 LITAF CDC42EP1 ARRB2 FOXM1 F8A1 S100A11 DIMT1 AGPAT1 MRPL34 PSMF1 CAMTA1 CNOT7 CCNI TBC1D10B GEMIN7 PCBP1 CDKN3 USP15 ARHGDIA PDZD11 PIGH MANBAL H2BC12 TPD52L2 SNX12 NDUFB4 RAB1B RBPMS UBE2L3 SIGMAR1 NFYC PMP22 TXNDC12 NUB1 DAD1 SNU13 SNAPIN NIPSNAP1 CNOT9 KCNJ8 CGA MT1F SEPHS1 UBE2D3 CCNK RTL8C RPL4 LEPROTL1 IDS FAM89B CST3 PCDHGC3 COPZ1 LRRC28 FKBP1A PEF1 SCAMP2 PLEK2 CIB2 TSPAN6 TMEM60 ICMT TBC1D22B TRAPPC1 PNRC1 MANEAL PSMA1 RAB5C NRM NOP10 ASF1B PSMB5 SSBP3 ADPGK GNPDA1 TSG101 RNF167 CFL1 PLP2 RARA HIGD2A MED21 UCP2 ZNF236 MLF2 POLR3F ALG3 SF3B4 IFITM3 RNF26 YWHAZ AAAS ZNF384 SLC66A1 PA2G4 PCBD1 MMP25 FAM86B1 RELA PSMG2 METTL9 ZNF655 SCAMP4 RNF4 TMEM97 DBI PEX10 POP5 CALM3 NUTF2 ELOVL1 COPS8 OSTC JAZF1 MPV17 GORASP2 KCTD13 ISCA2 TAF9 ADIPOR1 UBE2V1 SLC35D2 LY6E PSME3 WBP2 MAP2K4 SNX3 TAGLN2 OTUB1 GSTT2 CXCL16 UBAP1 PFN1 ATP6V0E2 ATN1 SEC61A2 KIAA1191 ZDHHC6 LAMTOR5 CMTM3 PIGF STRADB TLE2 COX7C ZNF385A NKIRAS2 IFNGR2 SYNGR2 MYCBP SLC38A6 KRT10 EMP3 UCHL1 TCTA ZMAT5 SLC25A51 SP2 UBE2D2 LGALS3 DCTPP1 PCGF5 DAZAP2 ARFIP2 NRN1 RHBDD2 LAMTOR3 UNK TMEM255A DYM PKM MSRB1 PAF1 MLX PCGF2 PKIA ZFYVE21 EIF4E PABPC1 KLHDC3 UBE2E3 YIF1A CYB5R3 PPP1R11 GRINA ZMYM6 RBM14 ORMDL1 INA PPP1R18 POLDIP2 R3HDM1

Column: mmc3.xlsx-Sheet1-C_Hafner_curated-56_genes
Caption: Supplemental Table S3
Genes (47): YARS1 HSP90AA1 ADNP EEF2 ZNF711 GNG5 PPP1CC NUCKS1 DHX15 TOMM20 TUBA1B STC2 MTPN EIF1 ERH SMC1A IRS4 TMED2 TXNDC5 SERBP1 CCNG1 CBX5 CCND2 H3-3B SLC38A2 SRRM2 IGF2BP1 NARS1 DNAI4 TMBIM6 TPT1 PCBP2 GLO1 HNRNPUL1 YWHAE GCFC2 HNRNPU CCT2 CERS2 SCML1 NUFIP2 EIF4G2 PEG10 CSDE1 SP1 TUBB B2M

Column: mmc3.xlsx-Sheet1-D_Overlap_Jonson_Fakhraldeen
Caption: Supplemental Table S3
Genes (21): BABAM2 DCXR SH3BGRL3 G6PC3 ZDHHC12 TMEM39B SUPT4H1 MOB3A KDELR3 ABHD14A ATP5IF1 NME4 RHOG ATP6V0D1 TIMM17B UNC119 ORMDL2 SEC61B HOXC6 VKORC1 MPDU1

Column: mmc3.xlsx-Sheet1-E_Overlap_Jonson_Hafner
Caption: Supplemental Table S3
Genes (6): AK2 PTP4A1 ARF1 RPL15 PAICS APP
